Paper: PMC12405474
Gene lists read by software from the paper's tables and supplementary files (Rummagene). Names were converted to human gene symbols, whatever the organism studied; row order is not kept.

Column: 41467_2025_63348_MOESM5_ESM.xlsx-sheet1-Supplementary_Data_3_Differentially_expressed_protein-coding_genes_in_miR-122-5p-transfected_macrophages
Genes (1805): MAFB, SHC2, MR1, SWT1, KIR2DL4, MIER1, SLC37A2, ADCY7, TMEM62, AIM2, ZWINT, KIAA0040, PLSCR1, STK3, SLIT2, FEN1, GTF2B, DOCK4, BMERB1, TMEM268, KCNK5, TAMALIN, DSEL, CDCA4, DBR1, GPR155, SP9, USP25, IL10RA, ZNF823, GINS1, RCN3, TMEM205, AURKAIP1, RPL8, ASAH2, SLAMF1, EHBP1, BTK, NUP205, SMPDL3A, LCA5, ART3, FAM171A2, BRCA2, SERPINB2, PALD1, DROSHA, RASL12, C2orf66, KCTD12, PRKACA, HIF1A, NXPH3, NHLRC3, HEATR4, SLAMF7, FFAR2, HEY1, MCM7, MFN1, CERS6, SLC8A1, MAGEH1, H2AC25, TAP1, CSF2RB, PTPRU, TYMS, STAP1, EIF3CL, TP53I13, ZNF771, COX5B, STMN1, PHC3, CCDC186, ACOT9, KIAA1671, PRXL2B, NUDT8, NBN, TAGAP, SYPL2, RPL22, SPTBN4, RFK, PELI1, HERC6, PDE4D, ZSWIM7, CERCAM, CCDC106, RPL36, DDN, KCNMA1, BAZ2B, LPCAT2, MYBL2, MRPL55, CCNA2, VCAM1, LMTK1, PBX4, ZNF704, SEPTIN4, SNX2, IGSF6, CALM1, SAPCD2, ANXA3, RNF13, KPNA5, RTL5, NAPA, CYBA, CAMK2A, LILRA5, GNA14, SALL1, BMAL2, DNPH1, FAM120C, LCNL1, TNFAIP6, UQCR10, FNDC10, SP100, ADGRE1, DPP7, ANKS1A, HERC5, DNM1, SEC61A2, IMPA1, BLZF1, TMEM223, SLX9, POGLUT1, RNF215, MASTL, TEX14, NCAPH, TMTC2, PORCN, CD34, TONSL, SAMD9, ASF1B, TGFA, GBP4, ENPP2, MICB, SIGLEC14, MLXIPL, IFNL2, RNF166, TBC1D10A, ZBTB42, KAT2B, C11orf96, SLC29A4, CLEC2B, TMEM59L, TMEM120A, NPR3, MZT2B, TNFRSF11A, MAF, SCIN, PRSS23, RIN2, PIK3IP1, MVB12B, CSAG3, RGL3, PCSK4, GRAMD1B, AK1, ANO5, SPATC1L, C1GALT1, SIVA1, EXO1, RAB11FIP3, GPR65, NPM3, SHISA8, FNDC11, DPEP1, NOXA1, BOLA1, KCNH4, VAV3, PRAM1, ERI1, CLDN14, PTAFR, EMX1, TBX18, PUS7L, EDN1, PGAP1, SAMD9L, ZNF107, UNC5C, ALKBH7, SHANK3, ERAP2, PLS3, ADCY4, MCM4, EVI2B, CMPK2, PCDH17, ANKRD22, MCOLN2, SDS, ASF1A, KRT78, ATP5ME, CLEC1A, NDUFA9, PABPN1, DMD, VKORC1, KIF4A, SLC38A5, IFI44, LGALS9B, ZBTB32, PLK2, KIF20B, BRME1, TPK1, PLEKHH3, LTA, GREM1, CGAS, ARHGEF4, ANKRD9, ROGDI, DRC10, IRAK4, ICA1, FZD4, BDKRB2, KCNJ2, INKA1, NME3, RORB, HDGFL2, BBX, AMZ1, S100A6, TOR1AIP1, ETV4, HCAR3, CIITA, UNC5B, UQCC5, ADGRL3, DUSP19, SOS1, CASP3, SLC22A31, ETNK2, NSMF, ZMYND19, DEFB1, IFT56, STUB1, MTA1, ATAD3B, H2BC4, NUSAP1, OSBPL10, RNF114, MACROD1, LOC730098, SYP, DRC1, ANKFY1, NT5C3A, CXADR, TSEN2, HSPG2, LAP3, MCRIP2, GSAP, IFT74, FAS, CAPN11, CENPM, ZNF613, SLC25A18, BCL11A, IFI27, RAB6B, RIGI, MOB3B, ADGRB1, CDK1, SERPINB9, SESN1, CPLANE1, PTPRS, RAB40B, UBA7, KMO, TOP1, UBXN11, C2, CD80, CCNB2, RAP1GAP, RSAD2, CASP6, SLAMF6, PCDH1, ARHGAP33, POGLUT3, TNFRSF18, C5orf22, TMEM256, CLDN23, SIPA1L1, BCL7C, PRR33, TRIM44, CTU1, PARP15, ASAH2B, PRR7, TPM2, KCNC3, PPP2R2A, TOMM40, TTPAL, SCT, RFLNB, GUCY1A2, SURF6, EDF1, PRKD2, PIPOX, ISG20, MVD, ADISSP, SLC30A3, TNIP3, PLEKHH1, SECTM1, EPHX4, EPSTI1, RANBP3L, IFITM2, COX8A, ELAVL4, TNC, CRTC1, VANGL2, LPAR6, DUSP2, TRIM31, OTUD1, ACTN2, PKN2, STAT3, HSDL2, HESX1, PDK2, IFITM1, IFIT1, BLTP1, DDRGK1, TK1, SEMA4D, LRRC4B, ADAMTS10, ZNF875, PSME2, LHFPL2, SMCO2, OSMR, NIPSNAP2, CXCL10, LMO1, TSPAN5, NMB, RPL27A, PIMREG, EIF2AK2, LNPEP, GBP5, IFIT1B, RNF149, PYCR1, ZMYM4, TOP2A, TDO2, SGMS1, NT5C, GYG2, SAC3D1, CATSPERE, APOL6, RBM45, MPG, DIP2B, CASP4, SERPING1, DAPP1, MICALL2, CAPN6, RMI2, NCAPG, SP110, EHD4, MORC3, TFEC, PDCD1LG2, DSE, C6orf141, PTOV1, SLC27A5, HIVEP2, UCN2, HPSE, NUDT3, ADGRA2, CRISPLD1, CDT1, SLC12A7, NXT2, KIF20A, EPHB6, GUCY2F, HELB, NDUFB7, CCL7, TRAFD1, DHX58, SEPTIN9, SFRP2, TNFSF10, IL18BP, POLE, SF3A2, AQP1, HCAR2, PROCR, C3orf80, PRLR, MIA3, C17orf67, TTC39A, ACAP3, YBX1, DNAJC2, NOD2, KANSL1L, TMEM154, TRMT1L, CD2AP, ENC1, JADE2, MMP11, CAMKV, BCKDHB, TMEM97, HERPUD2, RRM2, TMOD2, P2RY6, ITGA1, DTX3L, KANK3, SOX7, MMAA, PLEKHG4, DCP1A, PLSCR4, SH3GLB1, IL12RB1, ZNF428, DPYS, UQCC2, CPAP, RAB43, SIGLEC1, ATP2B3, MKI67, NKX2-4, TMEM120B, NT5C2, FST, KHK, RSAD1, CHRM5, GSG1L, ZNF804A, KASH5, CIMAP1C, NMRK2, ATP10A, PLEKHJ1, NCAPD3, TBC1D10C, PSENEN, TSPAN17, PSMB9, IGSF1, C19orf53, SNX20, CKAP4, CTNNBL1, GLIPR2, GMPR, ORC4, PARP12, TJP1, DNAJA1, C2CD4A, TNFRSF10D, FANCF, ANKRD36B, CENPF, TASL, PRR20G, KCNA2, KAZN, HEPH, PSMA4, SERPINB4, PHF11, COQ2, ZNF316, TMEM229B, GLI1, ZNF749, SERF2, MRPL52, KDM6A, NANOS1, AMOT, NUDCD1, RPL41, APRT, CEP131, MZT2A, CFB, CIAO2B, CREM, RPS25, MYO1G, CADPS2, HOPX, SPATS2L, TRIM38, DHCR7, TRAF5, DLGAP5, SOX3, GBP1, PROC, TIMM13, IGFBP6, GNB4, RLN1, AJM1, ME2, PPA1, C1QTNF1, PLAC8, FBP1, MCC, CFH, CLEC7A, RGS17, XAF1, HES6, FXYD6, IL3RA, BRSK2, MMAB, LIF, DLL4, PKD2L1, FKBP2, CHCHD10, IFNA10, TMEM87A, TEX29, FAM111B, S100A2, NMI, SLC17A9, CD5L, CAPN12, FLRT1, ACBD5, DHRS13, SLC2A8, TMEM177, TFAP4, DEGS2, KITLG, CHST6, DHRSX, ITGB8, RHOV, TPSB2, FANCL, PAPOLG, FCGR1A, NOD1, NKX2-2, JAK2, LTC4S, LIN7B, CRYBB1, USP30, UQCC6, KIAA1958, TRIM25, LRIG1, MCM2, STK32C, C21orf58, CHST12, HSD17B14, GCA, CD52, PEX3, UST, ENDOG, CDON, CNDP2, PHIP, ENPP4, MESP1, AKAP7, HAPLN2, ASPHD2, R3HCC1, GLRX5, SSB, CCDC6, ZNF792, SLC2A12, JAG2, CPNE7, RXFP1, DNAJC13, AURKB, RBPMS2, GAS2L1, EXT1, MTLN, BLTP3A, L3MBTL3, GRIN3A, SOX5, ARL5B, DHODH, NANOG, MRPS34, IQGAP2, RADIL, SORCS2, FBXO39, RIPK1, LOC400499, CERK, PRKCZ, SIGLEC11, CSNK1E, PSMA2, GPBP1, ATAD3A, THAP6, DIPK1B, PELI3, BLNK, MMP12, FSTL3, NOS3, ADGRB2, SMARCA5, COL7A1, LIFR, PKD1, BCS1L, CHTF18, TEAD4, DUSP15, GPR85, MEFV, CXCL11, MRPS26, BANK1, DBP, ATG3, FGF20, BRIP1, NUP160, SLAMF8, RFC3, NUDT16L1, E2F2, FIS1, KARS1, DDX60L, TAF10, EPHB1, STOM, SLC19A1, FNDC3A, NRCAM, AQP8, CMTR1, ZMYND15, GCNT2, APOBEC3A, PRR12, STUM, DHX36, SGIP1, ING3, TMEM170A, B4GAT1, B3GNT2, CD151, PPP1R14B, CORO1A, RNF175, PPFIA3, ADAM12, RUMY4, RTL9, BIRC5, RBFA, HSPB3, TPX2, ANKLE1, IFIT3, POLR2L, TMEM106A, GRIP2, ADAMTS3, TMEM215, CEP162, SLFN11, SEC14L2, HAPLN3, DTYMK, ARHGDIB, SASH1, AMPH, PLAT, SRGAP2, IFI16, MOB1A, IL12A, WARS1, BAZ1A, THAP10, SPNS2, STX1B, GLIS2, RTCB, LRRC34, EVA1B, NUF2, P2RX6, MRPL12, PANX1, AIDA, LYSMD2, IFIT2, NIBAN1, VCPIP1, GBP7, SPC24, IQGAP3, IFNB1, FPR1, RESF1, LTB, OBSCN, LAMA2, SMYD2, PPP1R2B, TMEM47, IL27, SMCHD1, IFIH1, LRRC75A, DBN1, SOWAHA, DAB2IP, NEDD1, PRKCE, PBK, EPC2, GAMT, KCNS3, EIF4EBP3, RAB27B, NUB1, CSGALNACT1, IRF5, LILRB2, RCCD1, ARL2BP, ADGRA3, CDCA5, ZNF432, KREMEN2, ZDHHC17, XDH, ZBTB7C, KLF16, CCDC9B, IL1R1, CCDC112, IL7, MEP1A, SRBD1, STAT4, PCDHGA11, SNX7, KIF2C, ANLN, MAZ, MAP6D1, OAS1, FERMT2, PABIR3, NRROS, STAG3, SMAD3, SLC25A29, GDNF, RSBN1L, AMER1, PLCD3, MDFI, UBN2, KCNF1, B3GALNT1, VSTM2L, CCDC74A, SLC27A3, ZNF598, EMID1, PARP14, RHOF, CASP10, C1orf35, POLR3C, BATF3, HR, METRN, IL15, CR1L, WIPF1, PCDHAC2, P3H3, WASHC4, IDO1, SLC33A2, SLITRK2, SLC2A4RG, MYO1A, PPP2R3B, GAREM1, PDE4B, ARVCF, RASSF7, CCP110, FGFR3, UCHL3, TBC1D31, VEZF1, PKP3, ST6GALNAC3, MTCL1, KCNQ4, ETV7, DSCC1, DPH5, ICAM5, FBXO6, VPS37D, PTP4A3, PCBP4, H3C10, MISO1, ACSM5, CARD16, USP43, PLEKHH2, HIPK3, VWA3B, NR2F6, HBA2, ARHGAP44, HSD11B1L, RAD9B, TM7SF2, WNT10A, DACT1, CCDC61, PPDPF, PLAAT4, GTSE1, FSCN1, ASPHD1, CKAP2L, CHLSN, BOP1, JAZF1, TOR1B, CDCA8, ZNF589, HSPA12A, ADAMDEC1, TAC3, IFNL3, TRIM72, FOXM1, MYPN, MS4A7, GINS2, TAP2, SCX, SNX10, ARK2C, PSMB8, CAV2, TMPRSS13, TRPA1, FLYWCH2, IL31RA, BLVRA, MX2, TMEM191B, BMP7, NEK3, STK38L, NRTN, GBP3, IL1RAP, CCL8, CD38, DPYD, USP33, CTSO, GPBAR1, MXD1, RARA, MRPL34, NSDHL, USP18, VRK2, PTPRC, PSMA3, UBE2D1, CD300LB, LGALS8, HORMAD1, CFAP119, RERE, CD86, FAM111A, KHDC1, NXN, CENPV, CIT, CRIP2, NFAT5, PFDN6, GPR183, ANGPT2, HIRA, MAP3K13, RAB7B, TCHH, SIGMAR1, C1GALT1C1, PALS1, UBA6, XRN1, CYP27A1, MGAT2, GARIN1A, EPB41L5, MLKL, INPP5D, BAMBI, ZNF618, DVL1, CDC20, CCDC34, PTK7, RAB3A, CD5, SCAMP5, SNX6, CARD11, IFNA14, PMAIP1, UNC5A, TTC9, CHAF1A, MUC1, LYPD5, LAMP3, INHBB, RECQL4, PCSK6, TMCC3, DNAJB4, PDZD2, TRIM65, PHOSPHO1, SALL4, PTPN14, PCGF5, SLC6A7, HLA-DRA, EEPD1, LILRA6, NUDT1, GALNT3, EFNA3, NES, CXCL9, AZI2, ISG15, PHLDA3, PDXP, IRX6, ARAP2, N4BP1, PSTPIP2, TRIM36, NECTIN3, SATB1, LGMN, NCOA3, TRNP1, PPM1K, IFNL1, CHCHD6, CALHM6, BCLAF3, CDC42EP5, DDX60, RIMS2, NEK2, SRGAP2B, CDC25C, SEMA3D, HAGHL, SPON2, DUSP7, GDAP1, MOSPD3, DSC2, ABCB9, ZNF358, VSIG10L, MAP2, ANKRD13B, LGALS9, PRDX5, HJURP, HIRIP3, NDUFA1, ALPK1, NUBP2, NXPH4, SLC37A1, KIF18B, ADAR, GUCY1A1, DNMBP, CDC6, MYD88, GAB1, TPCN1, MNDA, IL6, ENKD1, RET, IFI35, MYO7B, OR2W3, CGRRF1, CUL1, HHATL, TTLL6, ELOVL4, MOV10, MIER3, KYAT3, SNX16, ZFYVE26, SNAI3, GIMAP4, PRX, CERKL, TBX3, TCF19, VPS26B, SERPINE1, ARHGAP39, TFAP2C, FPR2, PTPRO, CSPG4, ADD2, CEP85, CTSD, APOBEC3G, STAT1, MYL10, RAMP1, NKD2, SLC38A6, MCM10, DISC1, GPR180, CDKN3, TUBB2B, AQP6, PTGDS, SOWAHD, HIP1R, SCLT1, UBE2F, SAV1, BDH1, MLLT3, HARBI1, TMEM160, LGALS3BP, CABLES1, P3H2, LASP1, NEK7, ZNF692, PARP8, C3AR1, MYH10, CAMK2B, NAGS, PLA2G4A, TMX1, CHRNB1, TRPM2, SSTR2, ASGR2, DLL1, SH2D4A, PKIB, APOL1, PSTPIP1, CALHM5, KIFC2, ATOH8, RNF208, RPS6KL1, BCL2L11, TDRD9, EXTL1, TIPARP, SIX1, FZD1, TRIM54, BMPR2, ABHD18, OTOF, ARHGAP25, CARNS1, CLSPN, NR1I2, ADORA2A, REX1BD, NRDC, RAC3, SIM1, CCL1, SLC39A4, FYB1, ECI1, EXOC6, CYBB, NPAS1, CEACAM1, ADAP1, MAPK8IP3, TMEM114, DERL3, CCR1, ZNF248, SIGIRR, BCL2L13, OAS2, PDLIM1, FRAS1, ELF1, ICAM2, FOXN2, CA13, OAF, RAB39A, MCEMP1, TMEM171, MAX, TIMM21, CD274, LRRC3B, SLFN12, FBN1, RAB4A, PARP4, LAGE3, DRC2, VIPR1, PNPT1, RP2, CCL17, RICTOR, CYP2J2, RRAD, BUB1B, SYT17, ACP6, ZNF124, EFHD1, TGFBR3L, FGL2, NAGK, ITGA6, RASL10A, PAX5, CCR7, MXD3, SPTBN2, RPAP3, INHBA, TNFSF13B, DUSP22, BATF2, CACNA1I, SWI5, NRARP, MMP7, PLAAT2, DOP1A, NADK, SLC17A7, ADRA2C, CLEC10A, USP15, APOL4, FYTTD1, HMGN5, RAB36, NTHL1, C9orf40, ALG5, TRIM69, IFNA21, RNF213, ANKS6, TTC7B, MAPK8IP1, EXOC3L4, TNKS2, IFI44L, SCRN1, FAM171A1, CERS1, SHMT1, SCAPER, TNFRSF4, CCDC124, MRPL24, ALPL, LDHAL6B, FER1L6, HABP4, KRT79, MAD2L1, GNG7, CCNYL1, FCRL6, CDKL5, SKIDA1, EXOC3L1, EGF, LSM7, MAP10, PPP1R3A, ADAMTS9, SEMA4A, GNB1L, RUBCN, IDH1, HSH2D, SERPINB1, SORT1, BMP4, HLA-DQA1, PEX11G, CCNA1, HPF1, MT2A, PLA2G4C, CYLD, SCG3, APOBEC3C, SPTBN5, PCDHGB4, NME4, PYCR3, ENHO, PRADC1, TACC3, TRIM22, SCG5, EXOSC7, MEA1, TRAPPC2L, DKK2, LARP7, SLC27A4, ZNF273, NLGN4Y, ASB13, SYCE1L, ATP10D, C15orf62, HSD17B8, C3orf38, PARD3, ZNF367, MANEA, BRCA1, TSPAN10, LRRC4, UBE2T, RGS8, COX6B1, EXOSC9, SELPLG, ACOT11, AP1M2, H4C8, MRPL23, ATP5MF, GAS7, MAT2A, SLC29A2, CASP7, PGP, COL13A1, C5orf15, C2CD4C, MEX3D, DYNC1LI1, PDZD7, MARCO, ZNF585B, CASP1, GDPD3, ZFP82, CNP, DDIT4, PTGES2, GK, MYH14, FGD5, MEMO1, CD40, APOL2, CARD9, PUSL1, OSBPL6, DYNLT1, MEGF6, CCDC107, CSNK1G1, CDCA3, CRABP2, FCGR2A, PARP9, RB1, LAG3, LRIF1, TRIM45, AKR7A2, ZDHHC13, COL11A2, ESCO2, JMJD7-PLA2G4B, PPIL6, ZCCHC2, NRIP1, SDC1, MED13, PKP2, ACACA, ARL6IP4, IFIT5, IMPA2, ARHGAP15, LOXL4, CYS1, ANXA13, RAD9A, GTF2E2, UQCRHL, BTC, TLR4, EIF4EBP1, SFRP1, IRF2, MUTYH, PIK3R3, NRGN, NT5DC2, STK17A, TEDC1, NFE2L3, HACD4, RHEBL1, SLC25A15, SPMIP4, SCIMP, SIDT1, TLE4, SRGAP2C, STX17, SNCB, POLR2F, CTSL, CAPS, NCKAP5, RUFY4, MMP17, TMEM141, NDUFA11, ZNF620, PINX1, THEM6, FOXRED2, FRMD3, CHD3, MSR1, TCF4, NAT14, ARHGEF6, TROAP, URB1, CD47, SYCP2L, CTU2, SBSN, ROMO1, MRPL51, CX3CR1, DAB2, LYN, PDE5A, STAT2, DSP, ENDOD1, VEPH1, FGD2, KHDRBS3, HCN2, MVK, CCL2, DDX52, FKBP1B, LRP2, VEGFC, PLPPR4, SDHAF3, RPL37, IRF4, CPNE5, SOBP, DIAPH3, RGL1, LRRIQ4, BAD, CCDC167, STX12, SETX, CFAP54, CEP57L1, NAA10, HNF4G, TRANK1, ACOD1, ASTN2, SEMA3A, CTXN1, KMT5C, IGFLR1, DLX3, FXYD2, HLA-DPA1, SLFN12L, SPAG1, CRIP1, JOSD2, RNF144A, C2orf80, PRELID3A, MCUB, ULK4, NCOA7, LRP3, HAGH, LSM4, WIPF3, ZBP1, CCL22, CXCL12, ARNT2, MT1M, KHDRBS2, KLHDC8B, RPL26, IL33, HOMER2, E2F1, CUL2, CALCOCO2, RTP4, NHERF2, TXNIP, ESR1, TRIM5, RCAN3, CYSLTR1, SAMD11, H2AJ, MRPL4, TOX2, ANKRD1, OASL, SLC39A3, STIMATE, VASH1, C5, PDGFRL, CCDC117, CPEB3, FAM8A1, ZNF717, PIF1, ADPRM, ADRA2B, CBLB, NME7, MAJIN, PLIN4, OLFM2, MOCOS, BIVM, APLNR, CYB5R4, TEF, PYROXD2, PEX5L, DENND1A, DGAT2, GSX2, PHACTR4, CH25H, TAFA3, CCDC134, OAS3, MAPKAP1, CREB5, ADAP2, SYT12, PGAP2, ACER2, TMEM126B, PCDH9, SH3TC1, CASP8, HNRNPAB, GCH1, ITGA2, DTWD2, ZCCHC10, PRAG1, MRPL40, OXTR, RIPOR2, TXNDC5, RHEX, KLK10, IZUMO4, RPS6KC1, NEXN, FSTL1, TFPT, SPC25, TDRD7, TTC39B, ASB2, SLC35A5, HMOX1, PKMYT1, CDC25A, DDAH2, PCMTD1, NT5M, BCL9L, UNC13A, PHACTR3, YPEL3, ZNF444, SP140L, APOL3, BTN3A3, CARD6, C12orf57, KIF15, SAMD14, DEK, KLK1, LCMT1, ANKRD16, PDCD11, SLC25A42, HOXA4, ASPNAT, TWF2, TMEM150B, SAMD1, UBASH3B, OPTN, LIN52, EXOC2, SNX27, CTSS, C21orf91, ZNF816, POC1A, ISM1, IFNW1, CORO2B, TDP2, FOXA1, CHI3L2, G0S2, TLR3, GSTK1, GOLM1, DOCK8, UGDH, PRICKLE1, CD7, HACL2, INTS12, RRS1, HERC4, RPP25L, MX1, TBC1D9, ITK, BROX, RASGRP3, SIGLEC12, NLE1, TEX2, GCNT4, ARMH1, EAF2, MTSS2, KCNQ2, PRRG4, PLXNC1, OGFRL1, ENGASE, DPY19L4, NDC80, TANK, NDUFA3, COX6A1, WDR62, SFXN2, PLAGL1, KIFC1, CDC45, GPR37, GIMAP2, GPR161, DGKE, NKAIN1, CDHR1, BBLN, TM4SF1, HCST, MSRB1, ECRG4, MYL11, MCM6, GBP2, HSCB, SLC25A28, PLAC9, DPP4, STX11, IL15RA, WWC3, ZNF219, C1S, NIBAN3, SNRNP25, NHP2, POLD2, SOAT1, CARHSP1, DES, PC, CSF2, ASPM, SLC39A8, MTHFD2, OTX1, IFT172, NAA38, RND3, UHRF1, PITPNM3, SHCBP1, OSR2, CD69, SPTLC2, KRT86, ADAM19, WASHC2A, ANXA2R, LPAR3, LILRB3, COG5, FOXP2, APOBEC3F, IFT70B, CYP51A1, AMOTL2, EPHB2, FAM216A, GCAT, MAT2B, CXCL16, TCN2, BTBD8, SCAMP1, TLR2, SMTNL1, CENPA, ELMO1, GALM, ZFPL1, BCL7A, SELL, VPS9D1, TMEM123, CYP19A1, ANKS3, EXPH5, ZBED1, CXCR3, UBE2C, ESAM, KCNAB2, LDHD, PML, PIK3CG, MFAP3, RAD54L, ANKIB1, UBE2L6, ZNF277, DNAI3, FAAP100, SDSL, EXOSC5, SLC7A11, C4orf33

Column: 41467_2025_63348_MOESM5_ESM.xlsx-sheet1-Unnamed_5
Genes (1795): ARL5B, KMT5C, CENPA, ELMO1, TTC39B, LPCAT2, PRKACA, FEN1, KLF16, APOL6, EMID1, MAT2B, UNC5B, EXOC3L4, MASTL, CERCAM, CASP6, MAP3K13, IGFBP6, ZFPL1, RASGRP3, DNAI3, NECTIN3, PTK7, PPP2R3B, HSPB3, LCNL1, RIGI, VIPR1, PLAT, TMPRSS13, ZNF704, SSB, VSIG10L, HAPLN3, MVD, TP53I13, MOSPD3, SYT12, ORC4, DEGS2, UQCC5, GOLM1, HLA-DRA, CDC6, S100A6, TMEM160, EXO1, PHIP, GRIP2, SDS, GARIN1A, NRIP1, CSAG3, GSTK1, CCL1, USP43, DUSP2, MVK, TBC1D31, CDCA3, RNF114, SLAMF1, GPR85, PRADC1, IFI16, ZNF367, OSBPL6, BRCA2, RUFY4, CLEC7A, DTX3L, KMO, MAFB, CAPN11, CD5, CH25H, PHACTR4, ASAH2B, ZMYND19, IFIT3, PARP12, SLC29A4, GPBAR1, C1orf35, KCNQ4, ERI1, ACOT9, IFT172, CHRM5, CFB, LGALS8, SLAMF6, ELOVL4, JOSD2, CCL8, ZCCHC2, SALL1, ANXA13, RASSF7, DDX52, MMP17, CALCOCO2, TK1, TRMT1L, NEK7, TRAPPC2L, TNIP3, CD47, ANKLE1, SLFN11, RBM45, EVI2B, TRIM45, RTCB, HARBI1, DOCK4, ARMH1, NKX2-4, GAB1, MED13, XDH, LRIF1, SPTLC2, SERPINB2, HIPK3, CTU2, IFITM2, FAM120C, EPHB1, ADAP1, STX11, GNB4, LGALS9, GLIPR2, AP1M2, FZD4, BLNK, LRRC34, ADISSP, TMEM177, CYBA, ASF1A, IRX6, SERF2, PPFIA3, DHRSX, EAF2, FFAR2, PTP4A3, TRIM31, PCDH17, LASP1, PABPN1, CFAP119, FLYWCH2, STAT1, PLEKHJ1, DERL3, SEC61A2, CEP131, NXPH4, IL15, CDC25C, STAT4, UQCC6, MX2, RAP1GAP, MRPL52, SYPL2, SLC2A12, MYO1A, IFIT5, SLIT2, CHI3L2, COX6A1, PRR7, TFAP4, SLAMF8, LMTK1, NHERF2, TAGAP, LTA, TCHH, TACC3, NUP205, TOX2, NEDD1, BMPR2, EEPD1, NOS3, EPB41L5, CCR1, UBA7, OSMR, UCHL3, DVL1, UHRF1, THAP6, C2orf66, PRKCE, BRSK2, PORCN, PARD3, ATP5MF, MEMO1, PGAP1, MAGEH1, ENHO, HMGN5, PCGF5, DTYMK, OAS1, TIMM21, CSPG4, APOBEC3F, TMEM223, CABLES1, TEDC1, PARP8, PSMA4, NANOG, PIK3IP1, HSD11B1L, CLEC2B, ANKRD36B, LPAR3, ACP6, HIRIP3, APOL3, AZI2, MYBL2, IFIT2, CD300LB, NXT2, ZNF792, PLA2G4C, MT2A, UBE2D1, SPTBN2, ZFYVE26, EIF3CL, ENC1, DNM1, EFHD1, GPBP1, CBLB, SOWAHA, MAP10, DHCR7, APOBEC3A, TSEN2, S100A2, ZBTB42, SP9, CCDC134, CRABP2, CDKN3, GBP2, TPK1, VPS9D1, NANOS1, CTNNBL1, TPX2, SMCO2, SIGLEC12, GUCY2F, APOBEC3C, IL7, NRCAM, ADAMTS9, EGF, CNDP2, GAS2L1, NAA10, SLC39A4, TMCC3, ZNF620, NCOA3, DENND1A, BDKRB2, CERS1, P3H2, UBA6, PRKCZ, CD80, PRR20G, CD7, DDX60L, FYTTD1, NT5C, CEP57L1, RNF208, PUS7L, ESR1, EHD4, MYO1G, DBP, RPS6KC1, SNX10, MICALL2, ZBTB32, POLE, HCAR2, ETNK2, CAPN6, SOX3, H2AC19, EIF4EBP3, SASH1, PIMREG, GBP4, BTC, ALKBH7, COL11A2, ITK, EXOSC7, SLC35A5, SLC12A7, PALS1, CXCL11, PLXNC1, ARHGAP25, OAS3, TXNDC5, GBP3, MEP1A, ANXA2R, MCM4, SCAMP5, HCST, TTC7B, PSMA3, KIF2C, TRIM65, ATP2B3, ZDHHC13, MCM7, ANO5, NAGS, SEC14L2, CCDC117, C12orf57, ZNF692, PYROXD2, MISO1, MZT2B, ZBP1, BMP4, ARNT2, DISC1, ELF1, HOXA4, BLZF1, SAMD11, PHLDA3, TMEM268, C3AR1, MUTYH, POLR2F, CD2AP, KRT86, ZNF618, ITGA6, TUBB2B, IFNW1, SATB1, LARP7, PRAG1, SCIN, C5, PSMA2, ALG5, ULK4, MSR1, C9orf40, GCA, FCGR1A, SPTBN5, PHOSPHO1, PML, C19orf53, SBSN, USP33, COL13A1, PCDHAC2, TSPAN10, FNDC10, MMAB, NME4, UBE2F, CXCL16, MCEMP1, URB1, ATAD3A, CCDC106, MEX3D, IGSF6, XAF1, MPG, CA13, RAB6B, DDX60, TYMS, SURF6, ACSM5, PARP14, SORCS2, BCL11A, PRR33, IL1RAP, SIGLEC14, SIVA1, MAPKAP1, MAPK8IP3, PCDHGB4, CERK, ITGA2, HORMAD1, ADORA2A, NEK2, NADK, TRIM44, MMAA, USP15, BIRC5, EFNA3, SRGAP2B, SLAMF7, CEP162, STX12, CYSLTR1, ZNF823, KAZN, KIF20A, PDE4B, HERPUD2, MRPL4, MARCO, OR2W3, KCNF1, PRLR, MYD88, WARS1, KCTD12, HHATL, POLR2L, FLRT1, NUDT3, FBXO39, OXTR, CYLD, GIMAP2, ICAM5, SHCBP1, FSCN1, DUSP22, PLCD3, IFITM1, SOBP, UBN2, TEX29, STK17A, USP25, FERMT2, ASPM, RGS8, C4orf33, PAPOLG, GBP1, RCAN3, GBP5, CARD9, IFNA14, PLAC8, PRXL2B, TMEM106A, KIAA1671, CKAP2L, BCKDHB, NCAPG, CYS1, CCDC9B, FGD5, NR1I2, HELB, CDT1, KIF15, ZBTB7C, RPL37, ADCY4, PSME2, PABIR3, ATOH8, ASGR2, FER1L6, CIMAP1C, OLFM2, SFRP2, CARNS1, CTSL, DOCK8, MAPK8IP1, PYCR3, MUC1, PRSS23, MX1, SYP, PPA1, MRPS34, G0S2, MRPL40, CACNA1I, HERC4, POGLUT3, PEX5L, RERE, CHRNB1, LIN7B, ING3, NRTN, NXN, C2orf80, SH3GLB1, SGMS1, RRS1, AMOTL2, SLC6A7, SLC2A4RG, NMI, ZNF585B, GK, TPM2, MAX, RAMP1, HPF1, BBX, SLC25A29, HSDL2, ZMYND15, IL18BP, SLC19A1, DIAPH3, PGAP2, MRPS26, CPNE5, EDN1, CALHM6, PCDH9, C1S, KLHDC8B, RMI2, NRROS, PTPRO, SRGAP2, IFNA21, TLR3, DNMBP, UQCRHL, ZDHHC17, HPSE, B3GNT2, ADAMDEC1, SERPING1, BLTP3A, BAZ2B, PMAIP1, CFH, FXYD2, ENPP4, BCL2L13, TMEM191B, IFT74, CKAP4, PLSCR1, SLC27A3, RPL8, CD38, DDRGK1, DES, PELI1, CSF2RB, CIAO2B, FNDC3A, C1QTNF1, CXCL12, SP140L, SDC1, ZNF273, IFNL2, ADRA2B, AURKAIP1, ANLN, NUB1, ZNF875, TMEM123, DHRS13, HEPH, VASH1, IFIT1B, DPEP1, RAB36, RBFA, FOXP2, EXOC6, SLC17A7, CCDC6, GDPD3, HR, PIPOX, PCBP4, RHOF, SNX7, CHTF18, DHODH, TNFRSF10D, BBLN, TAFA3, LRRC3B, MFAP3, DCP1A, LILRA6, GTSE1, ARHGAP44, YBX1, ZNF428, SIGLEC5, LGALS9B, ZNF248, TGFA, RAB4A, DPP4, IL12A, STAG3, LGALS3BP, PTAFR, TCF4, NUBP2, TMOD2, HIF1A, FNDC11, GAREM1, STAT3, TMEM120A, SOWAHD, FGF20, STUM, PC, COL7A1, GCAT, FSTL1, PDK2, SLFN12L, SLC33A2, PHC3, TBC1D10A, AMER1, RCCD1, NCOA7, CYP2J2, TBC1D9, R3HCC1, ZNF316, STK38L, PSTPIP2, ATP5ME, DUSP7, IMPA1, NT5C3A, JAK2, UBE2C, ESCO2, SHC2, ISG20, SH2D4A, SWI5, MVB12B, AIDA, FSTL3, ADAMTS3, JAG2, DOP1A, CENPV, PLEKHH2, CDC45, TMEM150B, PLEKHG4, TM7SF2, MIER1, PPM1K, IQGAP2, KHDRBS3, IRAK4, CSF2, RIN2, ICA1, IL12RB1, PAX5, NLGN4Y, CIT, SMCHD1, IFI44, PGP, PSENEN, TASL, POLD2, C5orf15, CPEB3, TMEM97, COX5B, MEFV, FAS, GUCY1A1, KRT79, DSP, CDK1, ARL6IP4, SNX6, SLC37A2, RADIL, IMPA2, CRTC1, PRELID3A, CGRRF1, ITGB8, SYT17, NBN, SLFN12, STK32C, NRGN, SMPDL3A, BATF3, MRPL51, TLR4, MYL10, ACOD1, TRAFD1, BCS1L, NDUFA1, GNG7, CNP, CYP27A1, YPEL3, TLE4, EXPH5, SETX, ASPHD1, CIITA, DLX3, STAT2, PCDHGA11, PPDPF, PALD1, EPHB6, ZNF717, CCL22, MRPL24, ARL2BP, CASP7, HERC6, DACT1, ACTN2, GDAP1, METRN, DPYS, RNF13, MMP7, ZNF749, BLTP1, CHAF1A, CXCR3, KCNK5, NOD2, NFE2L3, SMARCA5, HNRNPAB, ANKRD13B, GINS2, TTLL6, MAT2A, KYAT3, SDHAF3, PSMB8, CCNA1, GAMT, SRGAP2C, BIVM, SOX5, SCAMP1, TJP1, MIA3, SELPLG, PRRG4, AQP6, WNT10A, SPATC1L, NT5M, NMRK2, AK1, ETV4, ZNF598, SERPINB1, GBP7, PLA2G4A, ECRG4, HOPX, SLC25A15, HOMER2, CGAS, DDAH2, GPR155, RFC3, TEX2, SAV1, HIP1R, USP30, MOB3B, CAPN12, RPL27A, EHBP1, MORC3, HSPA12A, FKBP1B, CLSPN, MAF, ADGRA3, MRPL12, C6orf141, TONSL, SECTM1, KCNS3, RAD9A, GMPR, SORT1, BCLAF3, CDCA4, CRISPLD1, LGMN, TDP2, WWC3, LNPEP, LRRC4B, PRX, IGFLR1, MTLN, ALPK1, STAP1, NUDT1, INHBB, LDHD, RSBN1L, RHEX, TTPAL, CASP8, KIFC1, MT-ATP8, PBK, RFLNB, DHX58, DLL1, DNAJC2, CMTR1, NOXA1, CHCHD6, EIF4EBP1, IRF4, IFIH1, DUSP19, BAMBI, C5orf22, ST6GALNAC3, SWT1, HIVEP2, PUSL1, SPATS2L, TMEM59L, BOLA1, TOR1AIP1, ZMYM4, IL31RA, MYH14, LILRA5, PLAC9, ARHGAP15, INPP5D, SIGMAR1, C3orf80, HCN2, CPNE7, TMEM215, OBSCN, MFN1, H4C8, BUB1B, CD86, MOB1A, SFRP1, CLDN23, CTU1, TRNP1, BRME1, DIP2B, RP2, MXD3, RNF166, SPAG1, FBXO6, BAD, GDNF, ASPHD2, TMX1, MMP12, ATP10A, SIPA1L1, ASAH2, TBX3, AQP8, CTSD, TMEM62, CCDC112, PTGDS, SIGLEC1, APRT, INHBA, SGIP1, DIPK1B, RPL22, ASB2, LYPD5, MACROD1, GPR65, DSCC1, NAA38, ZFP82, H2AJ, SERPINB4, VCAM1, KHDRBS2, PITPNM3, NAPA, TMEM154, CASP1, TRIM54, RIPOR2, SLC25A28, DNAJB4, PIK3R3, TOP2A, PLEKHH3, NMB, ARHGDIB, NT5DC2, CRIP1, JADE2, IL6, SF3A2, DAB2, TRAF5, SCIMP, BMERB1, SPTBN4, HAGH, NHLRC3, IZUMO4, PRR12, SOX7, TNFRSF18, PTPRC, VSTM2L, TAC3, RGS17, CD151, CASP10, CORO2B, ENGASE, MT1M, TMEM126B, IFI27, OTX1, GLI1, CR1L, ROMO1, CARD11, LOXL4, NKD2, SKIDA1, GCNT4, LAGE3, RIPK1, TDRD9, MLXIPL, ESAM, BTN3A3, ANKS3, GCNT2, CLEC10A, PRAM1, TROAP, TNKS2, C11orf96, CARD6, AMPH, STX17, VEPH1, SIDT1, REX1BD, CD40, ZNF804A, LIF, EVA1B, STMN1, APOL2, SLITRK2, ANXA3, CALM1, EXT1, BLVRA, SPNS2, PTGES2, RSAD2, CCNYL1, TDO2, SNAI3, NEK3, C15orf62, FGD2, NIBAN3, PKP3, CCL2, SERPINE1, DTWD2, DSEL, ARK2C, CAMK2A, NAT14, CREM, EIF2AK2, C1GALT1C1, EPHX4, MLLT3, KCNAB2, ENPP2, ATAD3B, DNPH1, INTS12, UBASH3B, DMD, B4GAT1, IL15RA, PLK2, CADPS2, KCNC3, CHST12, LIN52, PCMTD1, SPMIP4, NPM3, KRT78, CFAP54, ALPL, PROCR, SLC38A6, KASH5, SFXN2, CEACAM1, COG5, CPLANE1, CASP3, CXCL9, PLEKHH1, CALHM5, ARAP2, RRM2, MTA1, KIR2DL4, IFNA10, SESN1, CYB5R4, CHCHD10, ZNF771, ME2, STX1B, LRRIQ4, MAD2L1, SEMA3D, HAPLN2, MS4A7, TAP2, MYPN, HERC5, ADGRL3, NME7, UQCC2, ISG15, DAPP1, BDH1, NT5C2, SLC7A11, SNRNP25, LCA5, ATP10D, TMEM205, OGFRL1, PDZD7, C21orf58, HACD4, NCAPH, SAPCD2, CCL7, MEA1, LRP3, LRRC75A, SLC17A9, TRPM2, RRAD, GPR37, DPY19L4, TAF10, TRIM5, CCDC34, CAMK2B, ADAM19, PHF11, IDH1, CCP110, GUCY1A2, RFK, MNDA, MIER3, RAD9B, SCRN1, CCDC74A, SEMA4A, TRIM69, CRIP2, PKN2, H2AC25, SOAT1, COX6B1, BANK1, AIM2, NSDHL, SLC8A1, ZNF358, VPS26B, LMO1, CSGALNACT1, PINX1, ASPNAT, HEY1, DRC2, ZNF432, ASTN2, CUL2, ARHGAP39, C3orf38, TRANK1, ETV7, CCNB2, RNF213, SMAD3, PPP2R2A, APLNR, SPC25, NTHL1, PLAAT4, GRAMD1B, TNC, IFNB1, DLL4, CTSS, RAB27B, LAMA2, POC1A, PSTPIP1, ABHD18, SDSL, ZSWIM7, ZNF277, RBPMS2, RGL1, UST, LTB, PPP1R14B, FAM111B, EXOSC9, GPR183, USP18, MXD1, SAMD9, CYBB, KITLG, BATF2, P2RY6, CDC42EP5, RPL36, PCSK6, CSNK1E, FOXA1, IL27, RAD54L, ZNF219, SLC27A4, DBR1, GTF2B, SLC30A3, RASL12, PLIN4, SAMD9L, DGAT2, TFEC, ADAM12, CHLSN, SIX1, TOMM40, SSTR2, APOL4, HABP4, BCL2L11, ANKRD16, PDE4D, TMEM170A, BAZ1A, SLC29A2, CCDC124, TDRD7, PDZD2, GREM1, PCSK4, TNFSF10, AURKB, RAB7B, BRIP1, SYCE1L, SLC38A5, MDFI, ZBED1, FCGR2A, MSRB1, TMEM171, PDLIM1, TSPAN5, HACL2, LHFPL2, PBX4, TCF19, PPIL6, RAB40B, SLC39A8, EDF1, CTSO, CDCA5, SNX27, HSPG2, NPAS1, SCAPER, CUL1, ADGRE1, NAGK, TRIM22, HLA-DQA1, DYNLT1, TEF, DGKE, CORO1A, IFNL1, VAV3, IFI35, RNF144A, RASL10A, AJM1, CYP19A1, DUSP15, TEAD4, LCMT1, CERKL, IFIT1, MMP11, GCH1, PLSCR4, E2F2, CTXN1, HIRA, TSPAN17, BCL7C, MANEA, CD69, RNF149, SHISA8, RB1, SIM1, PLS3, TPCN1, UBE2L6, RAB43, ELAVL4, NUDT8, PNPT1, RPL26, LYSMD2, PDXP, DBN1, HSCB, BRCA1, MAZ, RPS6KL1, NIPSNAP2, PARP4, SLC25A42, NCKAP5, SLC2A8, OAF, TANK, DEK, KCNJ2, PROC, TRPA1, SNX20, PRICKLE1, KANK3, LILRB3, TMEM120B, ART3, IRF2, CXADR, PDCD1LG2, ANKRD9, AKAP7, NUDT16L1, VANGL2, TNFRSF11A, HJURP, BTK, PKP2, MCOLN2, NOD1, CAV2, DSE, RTP4, DPYD, TMEM256, GNA14, CASP4, UNC13A, AMOT, HSH2D, HCAR3, SNX16, NR2F6, NXPH3, HBA2, MTCL1, PKD2L1, TIMM13, TMEM87A, KCNH4, ANKS6, PANX1, CDON, MCUB, CDKL5, KCNQ2, FOXN2, LAP3, MAP6D1, GSX2, TRIM72, C17orf67, KAT2B, KHK, VCPIP1, C2CD4C, SRBD1, KREMEN2, ANKIB1, ADAMTS10, WDR62, MRPL23, ZNF444, FOXRED2, SAC3D1, B3GALNT1, CCDC186, SMYD2, PCDH1, EXOC3L1, ECI1, NLE1, KCNMA1, KIAA1958, GIMAP4, CHST6, ARHGEF6, IL3RA, TBX18, VEZF1, TPSB2, MCC, PFDN6, CCR7, NCAPD3, SPON2, HAGHL, PIK3CG, SCX, LDHAL6B, LAMP3, RLN1, IRF5, PYCR1, MZT2A, FBP1, CARHSP1, ADGRB1, STOM, GINS1, LIFR, RTL5, NUP160, FZD1, E2F1, L3MBTL3, CCDC107, CD34, KIFC2, SIGIRR, CCDC61, GALM, UNC5A, CX3CR1, EXOSC5, SAMD1, GSG1L, TTC39A, ENKD1, SCG5, RCN3, FCRL6, ANKFY1, HDGFL2, DNAJC13, RPL41, PHACTR3, RAC3, MYL11, NEXN, TMEM114, TWF2, KDM6A, SALL4, CAMKV, NRDC, SNCB, RND3, C1GALT1, CAPS, NHP2, MKI67, RUMY4, MCM6, ZCCHC10, PTPRS, NKAIN1, VEGFC, TBC1D10C, ACER2, VRK2, HSD17B14, IGSF1, NKX2-2, RECQL4, IQGAP3, EPHB2, TOR1B, INKA1, RTL9, TM4SF1, PPP1R3A, CD274, HESX1, FPR1, KIF4A, GPR180, PRKD2, SH3TC1, TRIM36, TFPT, GPR161, P2RX6, PDE5A, TNFRSF4, PKMYT1, GYG2, WIPF3, CPAP, FIS1, AMZ1, KHDC1, HEATR4, PTPRU, RPAP3, NUDCD1, SYCP2L, CERS6, UNC5C, DPH5, MAP2, GLIS2, DRC1, XRN1, COX8A, HES6, DNAJA1, SPC24, SERPINB9, CHD3, IFT56, KIF20B, TMEM141, SEMA3A, FGFR3, RUBCN, IL33, BMP7, OSBPL10, CEP85, ASF1B, BMAL2, RET, UQCR10, CREB5, SP110, RICTOR, BTBD8, IFI44L, PDGFRL, STIMATE, RIMS2, FOXM1, RNF215, LRRC4, C2CD4A, CENPM, GLRX5, TXNIP, NSMF, ERAP2, TFAP2C, SP100, CCDC167, GAS7, LPAR6, TMEM229B, SNX2, PLPPR4, ISM1, BCL7A, NME3, ZNF124, FAM171A1, DAB2IP, MGAT2, ZWINT, MRPL55, PARP9, WASHC4, MR1, LAG3, DPP7, PLAAT2, P3H3, CARD16, RAB39A, TMTC2, CLEC1A, SCLT1, PKIB, ACAP3, ABCB9, OAS2, APOL1, CRYBB1, DSC2, KANSL1L, SEMA4D, DRC10, FST, CDC20, HMOX1, MICB, FYB1, THAP10, VKORC1, NIBAN1, PEX3, LTC4S, POLR3C, MLKL, SLC37A1, OPTN, CCNA2, BROX, ZNF816, NDC80, DHX36, RGL3, FAM216A, UCN2, RNF175, MCRIP2, CDCA8, ADAR, LILRB2, RHEBL1, ENDOD1, KLK10, TAP1, MTSS2, ADAP2, WIPF1, GNB1L, JAZF1, ADPRM, IFNL3, FAM111A, ICAM2, RORB, OASL, RESF1, DDIT4, PTOV1, DYNC1LI1, NDUFB7, TIPARP, STUB1, DEFB1, SCT, EMX1, TTC9, COQ2, IL10RA, SLC25A18, SELL, TAMALIN, ZNF589, FRAS1, MYH10, FKBP2, NFAT5, ARHGAP33, RAB3A, PLAGL1, ACBD5, OTUD1, PIF1, ACACA, PSMB9, CDC25A, GTF2E2, ZNF613, NDUFA11, TRIM25, ADGRA2, SCG3, IDO1, NRARP, ARVCF, MCM2, ARHGEF4, TMEM47, UBXN11, ACOT11, HLA-DPA1, LYN, RXFP1, CATSPERE, MAJIN, TNFSF13B, APOBEC3G, PDCD11, ANGPT2, SHMT1, KPNA5, NUF2, KIF18B, UGDH, HNF4G, AQP1, STK3, FAM171A2, SLX9, MESP1, ITGA1, PELI3, KCNA2, UBE2T, RPP25L, RAB11FIP3, NDUFA9, PEX11G, TNFAIP6, SIGLEC11, GRIN3A, TLR2, SMTNL1, ROGDI, TEX14, ZNF107, KARS1, CD5L, VWA3B, ADCY7, EXTL1, RHOV, RSAD1, ANKS1A, SLC22A31, OTOF, GALNT3, JMJD7-PLA2G4B, PRDX5, N4BP1, EPC2, MTHFD2, TRIM38, FGL2, RARA, CD52, ANKRD1, GSAP, PTPN14, MOV10, FAM8A1, SAMD14, TCN2, HSD17B8, CCL17, MYO7B, FXYD6, VPS37D, PKD1, RANBP3L, NES, AKR7A2, SHANK3, ANKRD22, MRPL34, SLC27A5, OSR2, ASB13, CYP51A1, NUSAP1, H3C10, THEM6, ADRA2C, DDN, RPS25, C21orf91, POGLUT1, SLC39A3, KLK1, PPP1R2B, TGFBR3L, CLDN14, FRMD3, ADD2, ADGRB2, MCM10, FAAP100, CXCL10, WASHC2A, CDHR1, DROSHA, PARP15, KIAA0040, CSNK1G1, IL1R1, MOCOS, FANCF, EPSTI1, ATG3, C2, BCL9L, DLGAP5, LRP2, CMPK2, FPR2, CENPF, LRIG1, NDUFA3, ENDOG, EXOC2, MEGF6, FBN1, FANCL
